Paper: PMC13658304
Source: Rummagene, which extracts columns of genes from supplementary tables. Genes are given as human symbols even where the study used another organism, and not in the table's order.

Column: 277_2026_7268_MOESM1_ESM.docx-2-Gene; 277_2026_7268_MOESM1_ESM.docx-9-Gene; 277_2026_7268_MOESM1_ESM.docx-10-Gene
Genes (10): BAD BAK1 BAX BCL2 BID BIK CASP3 CASP7 DIABLO MCL1

Column: 277_2026_7268_MOESM1_ESM.docx-3-Gene
Genes (34): ASXL1 BCOR BRAF CALR CBL CSF3R DNMT3A ETV6 EZH2 GATA2 HRAS IDH1 IDH2 IKZF1 JAK2 KIT KRAS MPL NF1 NPM1 NRAS PHF6 PRPF8 PTPN11 RB1 RUNX1 SETBP1 SF3B1 SRSF2 STAG2 TET2 U2AF1 WT1 ZRSR2

Column: 277_2026_7268_MOESM1_ESM.docx-4-Marker
Genes (15): ANPEP CD14 CD19 CD2 CD22 CD33 CD34 CD38 CD7 FCGR1A FUT4 IL3RA KIT NCAM1 PECAM1
